Gene lists read by software from the paper's tables and supplementary files (Rummagene). Names were converted to human gene symbols, whatever the organism studied; row order is not kept.

Genes (58): ACP1, AKAP8L, APRT, ARHGDIA, ATAD3A, ATAD3B, BUB3, CAD, CASP12, CBR1, CKAP4, CLTC, CNN3, CSNK2A1, DNAJA2, DYNLL1, EFTUD2, EPB41, ERP29, EWSR1, GAPDH, GAR1, GID8, HNRNPK, HSP90B1, HSPB1, KPNB1, KRT10, MAP1B, MAPRE1, MATR3, NEK10, NUCKS1, OAT, PEBP1, PFKFB2, PGRMC1, PSMA4, PSMD4, PYGL, RANBP9, RAP1B, RCN2, RNPS1, RPL18, RPL23, RPS16, RUVBL1, SAP18, SMC1A, SNRPB2, STK38, TBCA, TRA2A, TRMT112, U2SURP, UCHL1, YWHAH
Column: 12953_2020_160_MOESM2_ESM.xlsx-Table_S1-Unnamed_1
Caption: IP-LC-MS/MS retrieved 59 interaction partners from different cellular compartments in untreated cells (Supporting Table **1**)  Additional file 2: Table S1. NEK10 protein interactors identified in HEK293T cells treated or not with zeocin by IP-MS/MS. Proteins marked with an asterisk: *: Retrieved from the databank by IIS platform [Carazzolle et al., 2014]. The mass spectrometry data have been deposited to the ProteomeXchange Consortium via the PRIDE partner repository with the dataset identifier PXD018294

Genes (117): ANXA5, APEX1, ARHGDIA, ATAD3B, ATP5PF, BCAS2, BUB3, CA2, CALU, CBX3, CDV3, CFL1, CFL2, CHLSN, CIRBP, CLNS1A, CRKL, CS, CSNK2A1, DDX17, DDX5, DHX9, DNAJC9, DUT, EIF3D, EIF4H, FABP5, FKBP4, GDI2, GLUD1, GPATCH4, H2BC12, HNRNPA0, HNRNPDL, HNRNPM, HSPA9, HSPD1, IGF2BP1, KRT1, MAX, MRPL12, MTPN, NEDD8, NEK10, NOP16, NPM1, PABPC1, PCNA, PDCD5, PDHB, PEBP1, PFDN2, PLRG1, PPIB, PPM1B, PPP2CA, PRDX1, PSAT1, RBM3, RBM39, RBMX, RCN2, RPL10, RPL13, RPL14, RPL18, RPL23, RPL24, RPL27, RPL27A, RPL3, RPL30, RPL34, RPL35, RPL35A, RPL37A, RPL6, RPL7, RPLP1, RPS10, RPS12, RPS13, RPS19, RPS21, RPS23, RPS24, RPS28, RPS3, RPS6, RSL1D1, RTRAF, SNRNP70, SNRPA, SNRPC, SNRPD1, SNRPD3, SPTAN1, SRSF1, SRSF3, SRSF4, SRSF5, SRSF6, ST13, STIP1, TKT, TMPO, TPM3, TPT1, TRMT112, TUBB4A, TXN, YWHAB, YWHAE, YWHAG, YWHAH, YWHAQ, ZYX
Column: 12953_2020_160_MOESM2_ESM.xlsx-Table_S2-Unnamed_1

Paper: PMC7189645
